Source: Rummagene, which extracts columns of genes from supplementary tables. Genes are given as human symbols even where the study used another organism, and not in the table's order.

Genes (915): CPNE1 RPS8 PSAT1 PICALM PRELP LMNA NPC2 GRHPR PCYOX1 AGXT2 BHMT2 ATP6V1G1 HNRNPK LCP1 EPHX1 ACSM2A KRT72 PSMA4 APOA4 GLS LPP CAPZA1 CTNNB1 CCT6A PEBP1 OAT ECI2 HK1 HEBP1 SPTBN1 LGMN CAT CAP1 ACO1 ACTN1 SFXN3 HSPG2 ANXA4 COL6A1 SFPQ PLEC TIMM50 IMPA2 L2HGDH ARHGDIA ALDOC DPYS HBD HAGH ATP6V1A EEF1G CLIC4 MPC2 MATR3 OGN EPHX2 CCT4 NONO DDX39A MTHFD1 CST3 COPB2 LAP3 XPNPEP2 RPL10 PPA2 CPQ RPN2 MCCC1 H2AZ1 SCP2 ACOX2 WDR1 HDGF AMACR SELENBP1 ACSM2B SUB1 MCCC2 RTCB H2AC12 SAT2 FBP2 H1-0 RARS1 EIF2S1 SNRPD3 YWHAH C3 RBP5 COX5A DGLUCY CMPK1 HOGA1 SEC24C H2BC12 ATP5F1B RPS28 ATP6V0D1 PA2G4 RIDA VCL PLS1 CNN3 HSPA9 MYO6 SLC27A2 HPX MYL12A EIF5A2 PTBP1 ACE SCRN2 GNB1 ILF3 CYB5A GLYATL1 FIS1 ANXA5 GOT2 CLU TUBB4B SLC3A2 SPTAN1 KRT14 MACROH2A1 PNP APCS CAPZA2 HBA1 RBMX CFL1 SEPTIN7 CTSA YWHAG GATM RACK1 SNX5 IQGAP2 GGH HSDL2 GIPC2 ILF2 CCT3 RPS6KA2 DHTKD1 BGN PDCD6IP TMT1A ACOX1 CHCHD3 MYO1C RPS16 COA3 SFXN1 PURA DYNC1H1 TUFM UNC45A IBA57 PRDX6 CALR ERP29 HSPB1 VCP FKBP4 MAP4 COXFA4 HADHB SEC13 PNPO NDRG1 LTF ALDOB TGM2 ATP5PO ARF4 AHSG SEPTIN2 MME VPS35 ISOC1 HNRNPDL KRT5 IARS2 ARPC4 GLOD4 ANPEP VDAC1 CTSB DCD PTGES2 FGB XRCC5 FTL CYSTM1 SYNCRIP SLC22A5 LDHD HAO2 CPT2 TGFBI ACADS KRT2 TCP1 TOMM40 SERPINA3 NME3 JUP MAT2A ADD3 PRKAG1 ACAT1 LRP2 DMGDH RPL13 CA2 APOE GAA BPHL GGT1 RPL14 KRT8 NDUFA13 AKR7A3 ALAD PSMB7 AOC3 APOC3 TKT ACOT1 FHIT RPL11 ABCD3 PHB2 ACTC1 PLPBP SLC37A4 SLC25A5 FECH C1QBP FTH1 PTER REEP6 ARF6 GLRX UGP2 GPX1 CCT8 ABAT TPMT SLC3A1 RPLP0 LAMP2 ALDH6A1 GALE ATP6V1D RPS2 ACTR1A VTN EHD1 PKLR HSPD1 PDXK UGT1A6 FARSA PSME1 SOD2 ACAD11 EEF1A1 PRPS1 ASAH1 TPM3 HSP90AA1 SLC5A2 DLAT PSMA5 PSMB5 ALDH3A2 CNDP2 PTGR1 FTCD ST13 GGT5 HNRNPM SUCLG2 SPRYD4 PCCB IMMT ECHDC1 RPS3 BKGD ALDH1L1 SHMT1 PCK1 VDAC3 UQCRC2 PACSIN2 PPP2R1A ACSF2 PDHA1 COL4A2 TST AZGP1 TRAP1 SRSF3 STOM AOC1 ACSL1 CPPED1 TRIM28 CDC42 ECI1 SDHA HNRNPA2B1 ALDH4A1 ABHD14B PODXL LACTB2 UBA1 TWF1 UGDH GLUD1 ALDH2 ATP6V1B2 SNX2 HP CRYZ PCK2 GPI RPS7 ERLIN2 RPL5 TUBB DDX1 EPB41L3 HSPA12A RAB11A PARK7 TTR SLC25A24 NDUFA5 LRBA NAGLU PSMB2 FSCN1 KRT18 TPI1 OGDH ASPDH ANXA7 PFN1 PKM DHX15 PHB1 VAT1 DCXR SIAE EIF4A2 LTA4H TLN1 UQCRFS1 EIF4A1 ATP6V1B1 CISD1 S100A6 H3-3A CYB5R3 CLTC ACAA2 RPSA FERMT2 RPS24 CNN1 MDH1 HSD17B11 MTARC2 F9 DDOST TUBA4A HAAO TPM4 TALDO1 RAB5C HSPA5 RDX CTTN CTNNA1 FAHD1 RPS14 H2BC11 COX6A1 UBC ILK CPT1A RPS10 OTUB1 PTGDS GAPDH YWHAZ YWHAQ PSMB1 GSTM3 LYZ PGK1 TF KHSRP RPL17 PRKAR2A ATP5PF CTSZ ACTB AGT PFKM OGDHL EHHADH ASPA H2AC1 PAH ACY3 PIGR CA1 KCTD12 NSFL1C AIFM1 TRA2B NAPRT COL6A2 NDUFS1 LAMP1 HNRNPU ETFA NDUFB10 CYCS GALK1 NIT2 PSME2 PC MYH9 AK4 MYH10 PHGDH CKB ATP6V0A1 LUM PDLIM2 DARS1 SORD COL1A2 KRT7 AHCY ETFB GSTK1 H1-2 MVP HNRNPF ADH1B DAB2 ECHS1 ABHD10 PGD SET CBR1 AGMAT RPS23 RAB21 NDUFB4 PSMA2 AKR1A1 SERPINC1 IDH2 TXN SQOR NDUFA12 CLPP MYL9 TOMM70 ALDH5A1 NACA LETM1 RPS18 RPL22 NDUFS2 RPL7 AKR1C3 EZR CTSD NDUFA9 YBX1 ENPEP SERPINB6 COL1A1 GPD1 FMO1 NIPSNAP1 HADH RPS3A MAOB IDH3A MTDH ASS1 PARVA SUOX SLC25A4 SERPINH1 DECR1 ARF3 PSMA1 DPT CAPNS1 RTCA CTSH FLNB NUCLEOLIN RPL24 ATP5MG NDUFB5 SND1 GDI1 LASP1 SNRPD1 HNRNPC ATP1A1 AP2A2 UBE2N COX6C FUCA1 CAPN2 HDHD3 MGST1 ATP6V1C1 CS AKR7A2 SFXN2 UGT2A3 BCAM BDH2 AK3 CES2 PDLIM5 FAM151A TXNL1 ACO2 VPS26A DNPH1 ACLY HRNR RPS15 VDAC2 SEC22B LRPPRC TUBB4A ALDH1A1 HINT2 NAP1L4 ACSM3 PSMD2 EEF1B2 GHITM TUBA1C SLC25A3 RPS15A ATP6V1E1 AOX1 ATP5PD GSN TNC CAPZB PSMA7 GAMT MT-CO2 UQCRB NNT RAB2A ACOT13 RAB7A AFG3L2 HIBCH RNH1 RPS25 CLYBL RPL27 HNRNPL RAB29 DDAH1 ACSS3 IQGAP1 COTL1 FLNA ATP5F1C RNPEP BHMT ACSS1 NDUFV2 CAPG RAB14 HSD11B2 HSPA4 RAP1B ANK3 DDX17 HSPA8 PDHB SAR1A TPP1 CUBN RPS9 RPA2 LDHB AK2 GRPEL1 SLC25A11 RPS19 NAT8 CANX HSP90AB1 RALA PYGB APOA1 NQO2 HNRNPA1L2 HNRNPA1 CAPN1 TAGLN2 RPL15 GANAB RBMXL1 UMOD ALB CYC1 BCKDHA MGST3 KHK TKFC PGRMC1 ATP5PB SERPINA1 POSTN THY1 SYPL1 RBP4 PEPD SARDH ACOT7 ECH1 AMBP SNX1 PGM1 GNAS PPM1A NDUFA6 ALDH7A1 PBLD FGA HSPE1 RAN SERBP1 IDH1 CRYM ACADM VIM FABP3 GK APRT NDUFS3 ENOSF1 ANXA1 AQP1 CSRP2 GLDC SUCLA2 PSMB3 NHERF1 VIL1 ACADVL HSD17B10 DAO CRYL1 SLC25A10 ATP5MF DHRS4 RPS26 DPEP1 ALDOA APEH TUBB2A NPM1 SLC25A6 ISOC2 ACTR2 ESD HIBADH MAOA ECHDC3 ORM1 MACROD1 UGT2B7 FGG PCCA KRT16 SPR AUH HSP90B1 PDIA3 DBT TUBAL3 FBP1 STOML2 ACY1 GLO1 CDH16 NME1 COL6A3 GCDH SCARB2 SERPING1 NDUFS8 XRCC6 KRT19 COQ9 MYL6 LGALS3 GLYAT KRT9 PCBP1 FABP1 P4HB CTSC SUCLG1 GDI2 ENO1 PRDX1 DPP4 CCT7 PPP1CB RPL18 GM2A COL14A1 CBR4 RPL7A GSS DHX9 PRDX2 CALB1 NDUFA10 RENBP PPIA HNRNPA3 EIF5A CHDH HACD3 PDZK1 MDH2 ITGB1 EEF1D PFKL HNRNPUL2 ADD1 CCT2 HSD17B8 AP2B1 ADH5 ANXA11 ATP5F1A BLVRB ATP6V1H HNRNPH1 SDR39U1 CYB5R1 CTH KMO HMGCL DSP OCIAD2 DPYSL2 KRT10 CALD1 CMBL DLD GSTO1 COX4I1 GALM ACTN4 BSG BBOX1 GOT1 EWSR1 PABPC1 ECHDC2 TECR RSU1 SLC25A13 YWHAE NDUFV1 CORO1A HNRNPAB QDPR IVD PRPS2 KGD4 KRT1 CRAT UCHL3 KRT17 GNPDA1 SOD1 H4C1 ASL RAB10 HADHA MSRA DLST PGAM1 FN3K PRDX5 LMNB1 LMNB2 MMUT MTCH2 STX7 GSTP1 SLIRP OXCT1 HKDC1 UQCRC1 APOO HSD17B4 PRODH2 ALDH1B1 AHNAK PPIB RDH11 GSTA1 TUBA1A EHD4 RPL6 DSTN SLC4A4 GNS CSTB RPL4 SHMT2 ATP1B1 PDIA6 PDIA4 LHPP TMED10 ANXA2 DCN RPN1 ALDH9A1 CLIC1 SERPINA5 QNG1 FAH PGRMC2 GNA14 TINAGL1 NDUFB7 PSMB6 LDHA GPX3 NDUFS7 CRYAB HSD17B12 SNRPB SDHB TAGLN PLS3 YWHAB ATP5F1D ANXA6 HBB PRKCSH HNRNPD ACADSB SOD3 HGD ALDH8A1 RPS4X GDA PRDX3 DDC FH ARPC2 TTC38 HLA-DRA ADH6 GSR PIPOX CYP4A11 MSN RPL8 ACAD8 PRXL2A COL18A1 MGAM SLC25A1 ACTR3 RPLP2 EIF4A3 EEF2 AP1G1 NPEPPS AMN KRT6A NAGK ACAA1 QPRT CAND1 HPD TUBB2B LONP1 MLEC RPS20
Column: Table_1.xlsx-Table_S5-Unnamed_2
Caption: 800-1350 proteins were identified and quantified with high confidence in each individual sample ( **Supplementary Table S1**)  Click here for additional data file

Genes (1083): QNG1 CAPG LUM HSD17B10 STAT3 PDLIM2 AMBP PSMB1 P4HB RAB5C DNPH1 DAD1 FLNA ALDH5A1 CCT6A GSTM3 COL14A1 CLPP EEF1G RPS20 PLEC CIRBP ZYX UMOD DPP4 PTBP1 AOC1 VTN RPL9 RPL5 NDUFA7 QPRT CFHR1 ATP5MF SIAE FLNB HNRNPA1L2 MYH9 MCCC1 HNRNPC MMUT LRPPRC CAPZB ECI1 ACTA2 CISD1 PSMA1 BPHL EPHX2 VPS26A RBMXL1 GLB1 FBP2 APOE RAB8A PFKL NIPSNAP1 PYGB BCAM RPL15 IQGAP2 HADHB SNX1 BGN CSRP1 KGD4 PTGES2 ADH1B TPM4 HNRNPK NAGLU TAGLN ALB CD44 DDX1 FGA FLG2 CTSH MPO CALR UBA1 ALDOA RACK1 COXFA4 CES2 SARDH GLO1 TMPO ALDOB CAPZA1 FBP1 SFPQ FTCD GGH TTR UBE2N RBMX MYL9 WARS1 RPS28 PDXK PGRMC1 RPS23 YBX3 CAND1 MARCKS SOD3 RAB2A RPS16 AKR1A1 CANX HPD RAP1B COX5B NDRG1 NPEPPS GDI1 RPL10A H4C1 ANXA6 PDIA6 CLTC PARVA PSMA7 QDPR PARK7 COL6A1 EPB41L3 ALDH16A1 HBA1 HNRNPH3 SSBP1 KRT6B SRPRB PTER HAAO HINT2 RPS19 TUBB4B TNC SFXN3 SEC24C CBR1 COL1A2 IDH2 NUCLEOLIN HNRNPR HAGH ATP1A1 HNRNPUL1 CTSC ARPC1B APMAP GSTK1 CAVIN1 PPIB MTHFD1 MAOB RPS4X IDH3A ADH6 TUBB3 NDUFA12 DDX5 UGT1A6 PPIA PRKDC RPS7 CTSG TRA2B FTH1 ATP2A1 GSTO1 ACOT1 DAB2 KPNB1 BKGD GPX1 USP14 ILF3 RAN H2AC1 BSG RBM14 CST3 GNAI3 PICALM ECH1 NDUFB4 RNH1 PSME2 SAMHD1 PSME1 RPL24 STAT1 IMMT DMGDH CYB5R3 ATP5F1D GET3 PABPC1 RAB7A REEP6 SCARB2 LRBA PSMA3 AIFM1 DCXR TMT1A CAPNS1 ATP5PF CDC42 FN1 VCP SUOX LAMP1 NHERF1 HSP90B1 ARF3 RTCB IBA57 HSPE1 ANK3 PDHA1 AP1B1 PGRMC2 NES FKBP4 PTGR1 MGAM TECR ATP6V1B2 DLD CASP14 PRDX1 GLYATL1 LASP1 SAR1A HLA-DRA HOGA1 XRCC6 HNRNPA3 PRDX6 HEBP1 EIF5A PKM AARS1 TAGLN2 SARNP GAPDH CAPZA2 LMNB2 NAPRT ACAD8 HNRNPDL ANXA2 RAB10 DDX17 CYB5R1 OTUB1 ACBD3 GSS GLYAT CLYBL SRSF1 LAMB2 ASAH1 SYNCRIP NDUFS2 PRODH2 CPPED1 CCT7 EHD1 TARDBP HNRNPUL2 AHCY HSD17B12 RPS14 RPL32 SQOR COL6A3 SHMT2 HP H1-0 ECI2 TUFM TMX1 GNS ARHGDIB IPO5 SUCLA2 DSP ANXA7 NIBAN2 EEF1A1 HMGCL PRKAG1 RPS8 ARPC3 NAT8 SLC25A1 FABP3 ATP5PB ATP6V1A LYZ UQCRFS1 F9 RPS15A AKR1C3 FABP1 BHMT2 MPC2 EWSR1 SLC25A6 TXNDC5 SLC5A2 GLOD4 SELENBP1 RPL7 ARCN1 MAOA GARS1 ACSL1 PNPO ACOX1 ACAA2 RPL6 ACAD11 ATP6V0C COX6C CA2 HAO2 CTH PEBP1 RAB29 AK2 PSMB5 PHGDH GIPC2 RAB14 YWHAB ATP5F1A APOO KRT14 CTTN ALDH7A1 FN3K HSP90AA1 EEF1D CNN2 DHRS4 SPTBN1 AFG3L2 GOT1 ATP6V1C1 ACSM2B MLEC GSTA1 PCK2 SCP2 APCS ALDH8A1 RPL8 KRT6A CCT8 PCCB KRT72 OAT DDX6 RUVBL2 PBLD HNRNPM H2AC12 LUC7L2 MYH10 IDH1 ACADVL LARS2 RPS6KA2 RRAS PSMB3 ENO1 USP5 AKR7A2 LAD1 KRT5 OCIAD2 FLOT1 GCDH BCKDHA MTDH SNX5 CPT2 YWHAQ ETFA CYB5A UGT2A3 NQO2 EIF4A1 EPRS1 PIGR SLC25A3 CRYZ LMNB1 SUCLG1 FAM151A FUCA1 SLC25A4 MACROH2A1 HP1BP3 PCBP2 ALDH1L1 GNA14 GDA COQ9 EIF4E OXCT1 YBX1 RPL14 AP1M1 DDB1 HGD UBC DDOST RPN2 HSP90AB1 KRT16 HLA-C RPS27 NIPSNAP3A UGGT1 LETM1 SNRPD3 RPL18A ABAT PSMD6 ALDH4A1 KRT18 RPL22 KMO FUBP1 TWF1 UQCRC2 CTSA EHHADH CAPN2 HNRNPH1 ACADSB STX7 CHCHD3 SERPINA5 NDUFS3 PSMB7 TMEM109 UGT2B7 MCCC2 ARHGDIA CMPK1 BBOX1 SRSF3 IARS2 SOD1 SLC25A11 ERP29 GRPEL1 CSRP2 AMACR RPL12 TUBB2B PGAM1 LDHB PDIA3 GLRX S100A6 KANK2 TTC38 PKLR PCCA AGXT2 PSMC4 ECHS1 ALDH1B1 TPD52L2 ARF6 GALE ACADM ACOT13 PODXL BHMT ETHE1 GSR TOMM40 CDH16 ETFDH PLS1 HSPA8 DPEP1 NPM1 PTGDS XRCC5 PFN1 ACY1 NARS1 TMED2 H1-2 MYO1C TUBA1A VPS35 TXNL1 ATP6V1D UGP2 MZB1 PRPS1 CNDP2 GK CYRIB H2BC12 MACROD1 L2HGDH FH S100A8 PPM1A SERPINB6 LDHD FAH ACAT1 RBM39 KRT2 ANXA4 PLIN3 RPL18 SLC22A5 ACADS ANXA11 DNM2 CA1 WDR1 ALAD TMX4 SDHA RARS1 PHB2 FBL HADH CCT2 HIBCH ACTN1 SLC25A10 NDUFV2 TUBA4A RPL13 TMED10 UCHL3 MME PDLIM5 HIBADH HADHA UQCRC1 ESYT1 RPS15 VAT1 SERPINC1 HNRNPU STOM SERPING1 MSN PURA TINAGL1 GAMT NAGK CNN1 COL6A2 VAMP8 CHDH DSC1 YWHAE STOML2 ACTR1A EEF1B2 GNPDA1 RPL10 APEX1 HNRNPAB DES ALDH6A1 APOA4 ANPEP PALLD DDAH1 GANAB PHB1 MSRA SFXN1 PCK1 BLVRB SLC25A24 ORM1 SNRPD1 CTNNB1 PSMB2 RPL31 FIS1 GLS SNRPB RPS3 PDCD4 RPL26 CRYM GLIPR2 ATP6V1B1 DHX9 COPA ABHD14B ACTR3 PACSIN2 EFHD2 KRT77 YWHAH FGB SNX2 TPM3 ACO1 ASPA HPX NDUFA10 RDH11 FMO1 ACAA1 THY1 GM2A CCT5 DDX3X NDUFB5 IMPA2 PNP RPL27 KRT17 SHMT1 GHITM VDAC1 PFKP AP1G1 AUH PPP1CB PML PDCD6IP TUBA1C PTPRC MYL6 RPA2 EEF2 FARSA NDUFS8 TYMP SND1 DYNC1H1 DAO ATP6V1E1 KHSRP GGT5 RTCA CALD1 LAP3 SLC27A2 SET AGMAT RDX ACTR2 ATP1B1 AMN DCD FGG ALDH1A1 DPYSL3 GPX3 HBD UQCRB COL4A1 CCT4 RPS3A AKR7A3 ACO2 LDHA YWHAG NDUFA13 DARS1 HSD17B11 HNRNPF DDX39B VIL1 API5 ANXA5 ETFB SFXN2 RSU1 ILK ST13 PDHB DPYS SERPINA3 TKT LGALS3 CLIC1 PSMD11 VDAC2 SUCLG2 ASS1 TLN1 RAB21 SDHB CPQ COL18A1 FHIT SH3BGRL SLC25A13 HSPA5 ACSS3 PPP1R7 TRAP1 PDZK1 ATP6V1G1 PRXL2A NONO RPL38 SF3B3 IVD NDUFA6 LTF SEC22B ALDH3A2 PGD NDUFA5 OGDHL ECHDC2 GALM NDUFA9 MNDA ADH5 KRT10 ABHD10 PCYOX1 CTSB CAT ICAM1 KHDRBS1 RALA PRDX2 TPI1 NDUFV1 TIMM50 GNAS HK1 XPNPEP2 PRKAR2A ACTB TPP1 PPA1 TGFBI SLC25A5 OGN MDH1 GNAI2 TKFC SKIC2 HNRNPD DHTKD1 SLC3A2 ATP6V1H KRT19 CTSD PA2G4 HNRNPL ESD YWHAZ DDC GRHPR NNT MGST3 LGMN FSCN1 ENOSF1 CBR4 C1QBP EPB41L2 HNRNPA0 ALDH9A1 CFD MTARC2 GPI SRSF2 TUBAL3 CRAT VASP TALDO1 KCTD12 TUBB4A MVP HNRNPA2B1 NIT2 SLIRP RPS26 RAB11B ATP5PD CTNND1 DECR1 VCL RPS25 FERMT3 SERPINA1 EIF2S1 SYPL1 GLDC GATM GAA DCN ATP6V0D1 DGLUCY SERPINB9 GNB1 ECHDC1 ATP5PO CRYL1 MATR3 EIF4A2 PLS3 GSTP1 MYL12A APOA1 CYP4A11 SORD ACY3 DPYSL2 CUBN PFKM ATP5MG IFITM1 ATP5F1C HSPB1 SERPINB1 MTCH2 GLUD1 PPP2R1A NDUFB7 H2BC11 CD74 ACE LHPP DYNC1I2 SCRN2 ACTC1 ARPC4 RPSA RPL7A MECP2 LAMP2 AOC3 ACSM2A RPL17 CRYAB COA3 SSB SOD2 PRDX3 CLU AHNAK PSMB4 EIF3L FTL ISOC1 COPB2 TGM2 COL1A1 LCP1 SNRPE APEH ACLY CCT3 PC HACD3 HBB VARS1 HSD17B8 SLC37A4 GALK1 COX6A1 SERPINH1 PSMA5 SPRYD4 LAMC1 ATP5F1B FUS C3 PGK1 HSPG2 CPNE1 ACSS1 AP2B1 EPHX1 GOT2 HNRNPA1 DDRGK1 ADD3 RPL3 PSAT1 SEC13 H3-3A VIM SUB1 TUBB LONP1 SPTAN1 TF CNN3 S100A9 SEPTIN11 RPLP0 ACSF2 FERMT2 PDLIM1 PLPBP AK4 PPA2 HSD11B2 CSTB BDH2 RENBP TCP1 PGM1 LTA4H PRKCSH KRT1 HSPD1 SDR39U1 IQGAP1 RBP5 ANXA3 ALDH2 MYO6 DLST HSPA9 EIF4A3 CYCS HDLBP PCBP1 PRMT1 PSMD2 KRT7 AK3 CTNNA1 LPP VAMP3 EMILIN1 PIPOX TST ARPC2 SLC3A1 F13A1 JUP ALDOC SPR LRP2 ARF4 PAH RPL11 PSMD14 GDI2 COPG1 RPN1 ERP44 RPS2 DNPEP PDIA4 MGST1 CLINT1 MT-CO2 DHX15 FECH HSPA12A RPS10 HDHD3 RIDA NME1 PGM5 SLC4A4 ASL UGDH RPS24 PSMA2 KRT8 TUBB2A GPD1 UNC45A EHD4 ACOT7 NDUFB10 SAT2 AHSG CLIC4 RPS9 CFL1 COL4A2 COX4I1 PSMA6 COPB1 NME3 ASPDH CAP1 KRT9 H2AZ1 PRDX5 ANXA1 CALB1 KHK MAT2A VDAC3 TRIM28 ENPEP HRNR PSMA4 ECHDC3 CMBL OLA1 TPMT PRPS2 HSDL2 GSN AP2A2 DSG1 COTL1 U2AF2 DDX39A LMNA RECQL BLMH KARS1 HSD17B4 RNPEP PRELP NUDT21 HDGF RPL4 NDUFS1 ISOC2 NSFL1C EZR CAPN1 ELAVL1 CS NDUFS7 MDH2 RBP4 COX5A NAP1L4 ACOX2 ACTN4 SEPTIN9 RPS18 DLAT SEPTIN7 PEPD G3BP1 TPM2 ILF2 NACA SEPTIN2 BLVRA PSMB10 AQP1 RPS13 CKB LAMB1 RPLP2 CORO1A ME2 HSPA4 LGALS3BP FAHD1 CYC1 HSPA2 ABCD3 CPT1A OGDH TXN
Column: Table_1.xlsx-Table_S5-Unnamed_11
Caption: 800-1350 proteins were identified and quantified with high confidence in each individual sample ( **Supplementary Table S1**)  Click here for additional data file

Genes (989): ANXA7 PSMA2 PSMA4 HNRNPUL2 NARS1 RPS2 EEF1B2 APMAP DSP RAP1B CASP14 CNN1 GLDC WDR1 TCP1 TTR TECR RPL7 WARS1 PRKCSH FARSA APOA1 HSPA12A HSPA4 RAN VPS35 BGN MGST1 PDXK FTH1 MCCC2 SLC25A13 MYL9 KRT6B HLA-DRA MDH1 SERPINB1 PKLR H2BC12 TPI1 HNRNPL SSBP1 TPM3 AUH COL6A1 PDIA6 FUBP1 ANXA4 NAT8 SERPINB6 UBA1 LRP2 ERP44 CTNND1 RPL3 ENPEP KRT6A UGGT1 VTN LAMB2 ISOC2 PSME1 SORD POSTN AIFM1 ASAH1 ESD USP14 HKDC1 DPP4 SH3BGRL ACSL1 UMOD PICALM NDUFS7 COL1A2 SOD2 ATP5MG RPLP0 HNRNPA3 MTHFD1 BDH2 KANK2 NDUFS1 NPEPPS AMBP FECH MDH2 GPX3 CTSH ME2 RPS3 GNA14 VAMP3 S100A8 CUBN SDR39U1 CDC42 ATP1B1 NPM1 NIPSNAP1 LAD1 TRA2B LTA4H NDUFA9 PCBP2 SFXN2 PGM1 TXNL1 CYRIB LCP1 YWHAH SNRPB PHB2 PDCD6IP GOT1 PCBP1 RPL10A H2AC1 GET3 SLC25A24 RNH1 CLIC4 CA2 GARS1 TMED10 RPS9 EHD4 HSPA9 GAPDH LONP1 RECQL CFHR1 IMMT ATP5MF ATP6V1D RPL18 CLYBL HSPE1 SLC25A6 KPNB1 EIF2S1 TRAP1 SPR GNB1 CAPNS1 CRYAB PDCD4 HIBADH G3BP1 PDIA3 FGB CCT5 COX4I1 F9 SNRPD1 LASP1 EPB41L3 EPRS1 RBM14 SF3B3 GCDH PSMB3 ARPC1B ATP6V0A1 RPL17 SHMT2 ALDH5A1 CAPZB NQO2 CALB1 GLYATL1 KRT19 MMUT MYL6 KRT7 NHERF1 EZR SLC25A4 SQOR PSMD6 H2AC12 COL4A2 SDHA ALDH1A1 RPS13 ARCN1 RPL15 CYSTM1 HK1 COX5A ACADS BCAM CALR DPYSL3 COPG1 GSR MT-CO2 LMNB2 VARS1 CRYZ PPIA CLTC BSG TMED2 ADH1B KRT17 GNS SAR1A RPL6 JUP ATP5PO APOE SRSF3 CTTN HINT2 NDUFA13 ACAT1 CFD ANK3 SUCLG1 ACTR2 DLST APOA4 CYCS CAT RPS15A AGMAT RAB14 LARS2 ATP5PD LDHB RPS16 ALDH6A1 VCL MACROH2A1 GSTO1 ECH1 KRT1 TMEM109 ALDH2 EEF1D PFKL FTL BLVRA DARS1 PDHB PGAM1 TOMM40 RARS1 SARNP ELAVL1 NNT ECI1 HSD17B8 AOX1 PSMA6 EIF4A1 KRT77 TXNDC5 EFHD2 MYO1C HADH HNRNPD YWHAE PRODH2 LAP3 PNP CDH16 QDPR GGH HAGH SUCLG2 SUB1 APEH SLC4A4 PRDX6 CCT4 SERPINH1 PGRMC1 APRT MGST3 DLD OGN KHDRBS1 LGALS3 FUCA1 PDLIM1 RPS3A DHX15 CSRP1 HBA1 RDX HSPB1 ECHS1 FTCD L2HGDH NME1 UGT2A3 DECR1 DDRGK1 IQGAP1 TUBAL3 GSN ACAA1 DLAT CAPZA2 U2AF2 PBLD ACADSB CPT1A CTSZ UQCRC1 MGAM RPS7 HNRNPA0 DAO ALDH1B1 PCYOX1 LDHA PLS3 SPTBN1 HADHA SLC25A5 SLC25A11 NDRG1 VASP OGDHL PCK1 YBX1 SERBP1 DDX39B ETFB RIDA GLRX SEC24C CCT6A RPL18A ACSM2A EPHX2 COL18A1 RPL9 FIS1 STOM DHRS4 RPA2 RSU1 REEP6 STAT3 PHB1 PCCB ACSM2B QPRT PAH ARPC4 HNRNPU FLNB SEPTIN7 HGD RPL32 CAPG THY1 CLIC1 TST SOD1 API5 CLINT1 CORO1A ARF4 ACY1 GLS MNDA EIF5A CAP1 DSTN CAPZA1 SLC3A1 PCK2 STOML2 DDX5 RPL31 SFXN3 P4HB LMNA EIF4A3 GALM MME RPS4X ATP6V1B2 SYNCRIP RAB11B ANXA1 SARDH CMPK1 NDUFA6 GLB1 IARS2 VIL1 NIBAN2 HSD17B4 DDB1 SEPTIN2 NDUFS8 KRT2 PABPC1 TPM4 GPD1 MPO RACK1 ALDH16A1 ATP6V1H EIF4E FH MARCKS ARHGDIA H2AZ1 XRCC5 ACTC1 KCTD12 PML NIPSNAP3A NIT2 PSMB10 TGFBI SERPINA5 TKFC CRYL1 VAT1 DAB2 ACTR1A ERLIN2 LETM1 ACOX1 RNPEP CPT2 MAT2A DPYS SND1 ARPC3 LYZ HNRNPC TNC ZYX SDHB FBP1 DDC NACA PRDX5 UGT2B7 USP5 ACLY CTSC NME3 SERPINA3 SIAE HBD ACOX2 SLC25A1 RPL38 ANPEP HBB CS PSMA5 DBT DES S100A6 PIGR RPLP2 AOC3 ACO2 YWHAZ PKM CANX AHCY HRNR TUBB4A APCS PRELP AMACR GGT1 IDH1 SEC13 DDX1 PRKAR2A PIPOX PPP1CB CCT3 COTL1 AFG3L2 TOMM70 FN1 PGM5 TF GPX1 TMX4 TGM2 ECI2 PHGDH GSTK1 AK3 CTNNA1 COL6A2 ACTA2 RPS23 CCT8 ATP5F1C NAGK DYNC1I2 CNN3 CHDH KHK F13A1 HACD3 PALLD RRAS PSMA3 DCD AZGP1 PDLIM2 PPP2R1A DSG1 GOT2 GLUD1 EMILIN1 OCIAD2 HNRNPR SPTAN1 RPL10 TINAGL1 HNRNPM CAVIN1 SFXN1 RPS25 ACOT1 SELENBP1 HNRNPH1 CES2 ETFDH PRMT1 ANXA5 TMPO MYH9 PTPRC VIM ARPC2 PEPD ECHDC3 TXN TKT EWSR1 UQCRFS1 EEF1A1 PSMA1 CAPN1 AKR1C3 RPL8 RPL7A HSPG2 RPS28 SUCLA2 ARF3 LUC7L2 COPB1 DDX17 PSMB1 ACTN4 FAH ACTR3 LAMC1 SRSF1 NONO HNRNPK PSMB6 H2BC11 UGP2 HPD SEPTIN9 ERP29 PARVA AHNAK HSPA5 BPHL TMX1 HSDL2 ABAT EEF1G AKR7A2 HMGCL LUM KRT5 RUVBL2 RALA RPS26 CTSG RPS24 PPIB EIF5A2 GSTA1 ACTB TUBB2A PSMA7 UGDH KHSRP LAMB1 CTSB EPB41L2 RAB21 MATR3 BLVRB NDUFV1 ASS1 SNRPE ACSM3 STAT1 HAO2 AP2B1 RPL12 ETHE1 ALDH1L1 NDUFA7 ANXA3 PRDX3 AK4 ACADVL OTUB1 CPQ HSP90B1 TARDBP PPA1 ATP5F1A RPL4 HNRNPA2B1 IFITM1 FMO1 AP2A2 AKR1A1 DMGDH PA2G4 GNAI2 FGA ALDH7A1 LGMN HNRNPUL1 GLYAT PSME2 SCP2 PGD UBC ENO1 LMNB1 EIF4A2 AGXT2 LACTB2 MZB1 ABHD10 BHMT ATP5PB DHX9 SAMHD1 FERMT2 ACSS3 ETFA GSTM3 C3 TPM2 PLIN3 HSD17B10 GPI PFKP DCN DNPEP DGLUCY CSRP2 IDH3A TYMP PDZK1 KRT18 ADH5 GIPC2 SFPQ ACTN1 CYB5R1 TLN1 TUFM RPN1 RPL14 GANAB EIF3L HSD11B2 SHMT1 CALD1 NDUFS2 MSN COQ9 GLO1 CKB LTF CLU RAB5C NAPRT BKGD ALDH4A1 LRPPRC GGT5 CNN2 CCT2 SRSF2 CSTB RAB7A ABHD14B HNRNPAB SRPRB YWHAG EPHX1 PGK1 KRT14 PFN1 RAB2A RPL27 ALDH9A1 CD74 ATP5F1D SCARB2 H3-3A EHD1 PRKDC MVP LAMP2 RPS15 PTBP1 COL14A1 RPL26 COL6A3 FAHD1 COL1A1 CD44 SERPINB9 CRAT RPL24 ATP6V1A SET CHCHD3 DNM2 SEC22B IVD NDUFS3 RPS14 PDLIM5 FSCN1 PTGDS ACAD8 ILF2 AGT BHMT2 ATP6V1G1 AQP1 TUBB4B PLEC MLEC RBMX KRT72 ALDH8A1 SSB PRPS1 IMPA2 BCKDHA ATP5F1B TUBB3 NDUFB5 C1QBP PC GNAI3 PARK7 TUBB FABP3 ILK CBR1 DPYSL2 DPEP1 RBM39 RPS8 AP1B1 DYNC1H1 ACADM HLA-C HADHB RPS10 PURA HSPA8 TMT1A FLNA CAND1 SEPTIN11 OLA1 EEF2 HSPD1 BLMH DSC1 ATP6V0D1 PSMD14 GATM RPS27 MYH10 TTC38 FGG ACAA2 VDAC2 FLOT1 SERPINC1 VCP MTCH2 CTSD ACO1 GLIPR2 DPT PSMD2 NUCLEOLIN PCCA RPS19 FERMT3 CRYM HDGF SYPL1 OGDH PDHA1 RPN2 COPB2 ALDOA DDOST PPP1R7 COX5B FUS ALB RPS18 RTCB CNDP2 ATP2A1 AP1G1 SLC27A2 AARS1 ICAM1 COL4A1 PPM1A NDUFV2 SLC25A10 CFL1 FABP1 KRT10 S100A9 ACBD3 RPL22 VDAC1 RPL13 ANXA11 IDH2 KARS1 SLC25A3 AKR7A3 HNRNPDL SNRPD3 LGALS3BP HNRNPH3 FBL CTNNB1 NPC2 EHHADH YWHAB ITGB1 SLC5A2 CYB5A ACAD11 HOGA1 PPA2 MYO6 TAGLN2 ACOT13 AP1M1 PRDX2 NDUFB10 SERPINA1 ACE ORM1 PDIA4 HP1BP3 GSTP1 VAMP8 MCCC1 TUBA1A YWHAQ KRT8 GDI2 SNX1 DCXR AK2 LPP RAB10 VPS26A PTER XPNPEP2 RBP4 DDX3X ANXA2 PSMB4 CAPN2 PSMD11 COPA TPP1 LAMP1 FLG2 CISD1 ADD3 DDX6 CYB5R3 PTGR1 PSMC4 HSP90AB1 MECP2 TALDO1 IPO5 CST3 YBX3 KRT16 PSMB5 ESYT1 GNAS RPL5 ATP1A1 NDUFA10 ATP6V0C APEX1 MTARC2 ATP6V1E1 XRCC6 ARHGDIB RPSA ACSF2 DAD1 MAOB HNRNPF NDUFB7 ALDH3A2 ALDOB TUBA4A ANXA6 PGRMC2 H4C1 PFKM RAB11A MAP4 HDLBP HSP90AA1 ILF3 CPNE1 ADD1 SNX2 NSFL1C NES OAT HNRNPA1 CCT7 PRDX1 PSAT1 TPD52L2 PEBP1 GDA GRHPR SLC3A2 PSMB2 PLS1 UQCRC2 HSPA2 BBOX1 HIBCH SKIC2 CMBL TRIM28 TAGLN CIRBP KRT9 PYGB NUDT21 RPS20 ALDOC APOC3 RPL11 MAOA RAB8A CTSA H1-2
Column: Table_1.xlsx-Table_S5-Unnamed_20
Caption: 800-1350 proteins were identified and quantified with high confidence in each individual sample ( **Supplementary Table S1**)  Click here for additional data file

Paper: PMC9939643 (part 1 of 2)
